Paper: PMC5457443
Gene lists read by software from the paper's tables and supplementary files (Rummagene). Names were converted to human gene symbols, whatever the organism studied; row order is not kept.

Column: 41598_2017_2857_MOESM2_ESM.xls-AP-MS_data-Unnamed_3
Caption: biological duplicate. To efficiently reduce false positives in AP-MS, we adopted the statistical method SAINT**1**  Supplementary Dataset 1
Genes (223): RPN1, ZNF548, KHSRP, XRCC5, XRCC6, TUBB1, DLGAP5, TUBB6, FBXO30, H1-2, AIP, YTHDF2, ATAD3A, HNRNPK, COL1A1, EIF2B4, PCBP1, SDHA, IRF5, MYH11, RPS7, H2BC1, TCP1, RPL7, PPM1A, H2AC1, WDR6, MCM5, UMPS, PSMC1, TRAP1, TUBB4B, STK38, TUBA1A, PTBP1, KNTC1, LTV1, HNRNPR, RBBP4, TK1, PHGDH, TAF4, TUBB2A, SPINDOC, PSMC3, HSPA9, VPS35, CCT3, SLC25A13, DLST, SLC25A3, VIM, LGALS3BP, RPL29, NFKB2, HNRNPF, CEP152, FUS, PRMT5, MEPCE, DDX28, SLC25A5, MYH9, RBM39, FXR1, PRRC2A, RNH1, ATP5F1A, CCT2, CAD, ALYREF, AIFM1, PFKL, RPS14, DNAJA1, PSMD2, IGF2BP1, DDX5, STK38L, COPS4, DDX3X, PRPF31, ATP5F1B, HSPA8, TBR1, TARS2, WDR77, RPS3, YBX1, CIAPIN1, PCNA, ANXA1, ZNF207, ARAF, EMD, KCNQ5, HIC1, PRKAR1A, LARP4, PRRC2B, HSPA1A, EEF2, TUBG1, NOP58, PABPN1, HSPA6, NXF1, PRDX4, TRIM28, ERN1, ACTA2, CDC23, WDCP, POLDIP3, UBAP2L, MYH10, HNRNPUL1, TP53, PRRC2C, HDX, CCT8, TUBB, PSME3, LMNB1, SLC1A5, SYNCRIP, PIP, CSDE1, UQCRC2, COPS3, COL1A2, PRSS3, ELAVL1, TXNL1, RPL23A, PFKFB3, UBA1, ACOT8, KPNA2, COPS8, HNRNPM, PABPC4, LRRC59, BAG2, CLNS1A, HSPH1, PABPC1, CCT7, UBA52, CSK, ATAD3B, TRMT112, MRPL4, COPS6, MCM7, HNRNPA3, TAB1, FOXC1, HNRNPCL1, DDX17, HSPD1, RUVBL2, LSM14A, CCT6A, SF1, CHTOP, RPS3A, PRSS1, RPL6, APC, PSMC2, HNRNPC, THRAP3, HNRNPH1, PTOV1, DDB1, TUBB4A, PFKP, HSPA2, SACK1D, CCT4, RPL13, RIOK1, PWP1, LRRC47, DNAJA3, MATR3, EIF4A1, H2BC3, RPA1, ZNF326, CHAF1B, PRDX2, HSPA5, HNRNPUL2, MTHFD1, RUVBL1, IRS2, COPS2, BACH2, PAICS, RPS2, CCT5, NSUN2, SLC25A12, SQSTM1, EEF1A1, MCM3, HSPA1L, HSP90AB1, MRPS27, CAT, PPM1G, PKM, RPSA, P4HA1, GPS1, YME1L1, PPP2R1A, HNRNPU, IMPDH2, SPINK5, DCAF11

Column: 41598_2017_2857_MOESM4_ESM.xls-validation_screen-Supplementary_Data_3_Validation_RNAi_screening_using_individual_siRNA_dulplex
Caption: (4 wells/gene target) format. Additional assay-specific controls were included for data analysis. We confirmed 4**3**  Supplementary Dataset 3
Genes (59): GPR132, RIPK2, MOB2, GPS1, PSMA5, MAP2K2, PFKM, UBE2D3, YME1L1, IKBKG, PSMA2, SOCS2, PSMB4, TLR7, MMP24, UBR5, MAP4K1, KCNN2, MMP11, PSMA7, TRPC3, GPR85, GRK4, DTX3L, HK2, TNIK, EXOSC10, PSMB6, CBLL1, TACR3, RNF39, PANK4, RNF26, SCN5A, STYK1, UBE2T, MRGPRG, FBXO34, TMPRSS2, CNR2, ASB11, DUSP5, CNGA1, DHX58, PSMB1, MYD88, HERC1, PCSK9, NEK7, NXF1, CUL2, GRID2, NOAZFP, ENPP7, CASP1, VIPR1, SPSB3, PSMA1, HUWE1
